Source: Rummagene, which extracts columns of genes from supplementary tables. Genes are given as human symbols even where the study used another organism, and not in the table's order.

Genes (5): CD14, CD19, CD69, CD80, CD86
Column: bb-2023-9216.nxml--Unnamed_1
Caption: were used to label T cells, B cells, and monocytes/macrophages with specific activation markers (**Table 2**)  Monoclonal antibodies used for studying the cell surface markersCD19CD69CD86CD3CD25CD14CD80

Paper: PMC10655888
